Paper: PMC13614953
Gene lists read by software from the paper's tables and supplementary files (Rummagene). Names were converted to human gene symbols, whatever the organism studied; row order is not kept.

Column: 41467_2026_77381_MOESM1_ESM.pdf-16-Gene; 41467_2026_77381_MOESM4_ESM.xlsx-Supplemental_Figure_6-Gene; 41467_2026_77381_MOESM4_ESM.xlsx-Supplemental_Table_7-Gene
Genes (18): COA5, EME2, ENO3, FST, KIAA2013, LHX1, MAD2L1BP, MEX3A, MYC, PCYT2, PNRC2, RGP1, RGS19, TMEM80, TNFRSF12A, TRNP1, TUBG1, UBC

Column: 41467_2026_77381_MOESM1_ESM.pdf-16-TF; 41467_2026_77381_MOESM4_ESM.xlsx-Supplemental_Figure_6-TF; 41467_2026_77381_MOESM4_ESM.xlsx-Supplemental_Table_7-TF
Genes (21): ARNT, BHLHE40, CREB1, CTCF, ESRRA, GABPA, HIF1A, HNF4A, HSF1, IRF3, JUN, MYC, NFIC, NR2F2, REST, RXRA, SP1, SREBF1, SRF, TCF7L2, TP53
